Source: Rummagene, which extracts columns of genes from supplementary tables. Genes are given as human symbols even where the study used another organism, and not in the table's order.

Genes (214): ADAM11 ADAM22 AGO2 AGO4 AGPS AIDA AKAP13 AKAP5 ALG6 AMIGO1 AMMECR1 ANAPC16 ANGPTL2 ANKIB1 ANKRD52 AP3M1 APPBP2 ARF4 ARHGAP42 ARHGEF7 ARID1A ARK2N ARNT ASPH ATAD2B ATG7 ATOSA ATP11B ATP1B1 AXIN2 AZI2 BBC3 BCL11B BCL2L11 BEAN1 BEND4 BMF BMI1 BRWD1 BRWD3 CACNB4 CAMKK1 CAND1 CAPRIN2 CASP10 CASZ1 CBFB CCDC171 CCN1 CDH2 CDKN1C CHSY1 CREBZF CRKL CTCF CTDSPL2 CTTN DBNL DCAF7 DCUN1D1 DDIT4 DICER1 DKK2 DPP8 DYRK1A ECPAS EIF1 EIF5A2 ELAVL2 ELK4 ERBB3 ERBB4 ETS1 ETS2 ETV3 FAM199X FBXO28 FMR1 FNDC3A FNDC3B FNIP2 FOXN2 FOXP1 FRAT2 FRK FRS2 GNAI2 GNAI3 GRB10 GTF2B GTF2E1 HECTD2 HEG1 HIPK1 HIPK3 HMBOX1 HNRNPA0 HOOK3 INSIG1 ITGB8 KIF16B KIT KMT2C KPNA1 LIFR LMBR1 LYSMD1 MAP3K2 MAPK10 MBD2 MEGF9 MEX3A MIDN MIER3 MLLT6 MXD1 MYBL1 MYLIP MYO10 NDFIP1 NFATC3 NFYB NGRN NLK NUFIP2 OIP5 OSTM1 PACS2 PAIP2 PAK1 PANK3 PCDHA1 PCDHA10 PCDHA11 PCDHA12 PCDHA13 PCDHA2 PCDHA3 PCDHA4 PCDHA5 PCDHA6 PCDHA7 PCDHA8 PCDHAC1 PCDHAC2 PDGFA PDIK1L PHACTR4 PHF12 PIK3R1 PKIA PLXNC1 PNRC2 POGZ PPP1R15B PPP2R2A PPP6C PRR14L PTBP3 QKI RAB1A RANBP10 RANBP2 RECK REV3L RFX7 RNF4 RNF44 RNPS1 RREB1 RUNX2 SEMA6D SESN3 SLC16A6 SLC40A1 SMARCA5 SOCS3 SOX11 SPTSSA SRSF2 STOX2 SUN2 TAOK1 TCF12 TCF3 TFAP2A TFG THBS1 TIMP2 TIMP3 TIPARP TLE3 TMCC1 TMEM132B TRPC3 TRPS1 TSC22D3 UBE2J1 UBE2N UBN2 VAPB VEZF1 VGLL4 WASF2 WEE1 WSB2 YWHAG ZBTB37 ZFAND5 ZFHX3 ZFP36L2 ZFYVE16 ZNF629 ZNF652
Column: jcav10p2520s8.xlsx-215_DEGs-LHFPL2
Caption: Supplementary table 7  Click here for additional data file

Genes (492): AAK1 ADAM11 ADAM22 AGFG1 AGO2 AGO4 AGPS AIDA AJAP1 AKAP13 AKAP5 ALG6 AMIGO1 AMMECR1 ANAPC16 ANGPTL2 ANKIB1 ANKRD52 AP3M1 APPBP2 ARF4 ARHGAP28 ARHGAP42 ARHGEF7 ARID1A ARK2N ARNT ASPH ATAD2B ATG7 ATOSA ATP11B ATP1B1 ATXN1 AXIN2 AZI2 BAZ2B BBC3 BCL11B BCL2L11 BEAN1 BEND4 BICDL1 BMERB1 BMF BMI1 BRWD1 BRWD3 C11orf87 C3orf70 C6orf120 CACNB4 CAMKK1 CAND1 CAPRIN2 CASP10 CASZ1 CBFB CBL CCDC171 CCDC88A CCN1 CCT4 CD2AP CD4 CD47 CDC5L CDH2 CDH4 CDK8 CDKN1C CDON CHD7 CHD8 CHSY1 CLVS2 CMTM4 CNOT2 CNOT6 COL4A4 COMMD3-BMI1 CPEB3 CPNE8 CREB1 CREBZF CRKL CTCF CTDSPL2 CTIF CTTN CUX2 CXCR5 CYP7B1 DBNL DCAF12 DCAF7 DCUN1D1 DCUN1D4 DCX DDIT4 DGKH DICER1 DKK2 DLG2 DMRT3 DNAJC14 DNAL1 DPP8 DYNC1LI2 DYRK1A E2F2 ECPAS EGFR EIF1 EIF3J EIF4E3 EIF5A2 ELAVL2 ELK4 ELP4 EML6 EMX2 ERBB3 ERBB4 ESR1 ETS1 ETS2 ETV3 FAM110B FAM120A FAM167A FAM199X FAT2 FBN2 FBXO28 FGF14 FIGN FKBP9 FMR1 FNDC3A FNDC3B FNIP2 FOS FOXN2 FOXP1 FOXP2 FRAT2 FRK FRRS1L FRS2 FRY GAB1 GABRA1 GALNT18 GATA4 GBX2 GGA2 GNAI2 GNAI3 GNAL GPBP1 GPM6A GPR12 GPR22 GPR68 GRB10 GRM1 GTF2B GTF2E1 H3-3A HCN4 HECTD2 HEG1 HIPK1 HIPK3 HMBOX1 HNRNPA0 HNRNPA3 HNRNPH3 HOOK3 HOXA7 IGF1 IGF2BP2 IGSF3 IKZF4 IL1RAPL1 INSIG1 INSYN2B IPO7 IRF2 IRX5 ITGB3 ITGB8 KANSL1 KBTBD8 KCNK2 KCNQ3 KDR KDSR KHDRBS2 KIF16B KIT KLF7 KLHL18 KLHL24 KMT2A KMT2C KPNA1 KPNA2 KSR1 LGALSL LHFPL2 LHX8 LIFR LLPH LMBR1 LRFN2 LRRC14 LRRC34 LUC7L3 LYSMD1 MAP3K2 MAPK10 MARCKS MARF1 MARK1 MBD2 MBD5 MCTS1 MDM4 MED1 MEGF9 MEIS1 MEX3A MFN1 MIA3 MIDN MIER3 MITF MLLT6 MON2 MOSMO MPRIP MSL1 MSL2 MTERF1 MTMR2 MXD1 MYBL1 MYEF2 MYLIP MYO10 MYT1L NAA25 NANOS1 NAP1L1 NAP1L2 NAP1L5 NBEAL1 NDFIP1 NDST3 NECTIN1 NFAT5 NFATC2 NFATC3 NFYB NGRN NIPAL4 NIPBL NLK NOP9 NOVA1 NRG1 NRK NSMCE4A NSUN4 NTF3 NUFIP2 NXPH1 OIP5 OSBPL3 OSTM1 OXA1L PACS2 PAIP1 PAIP2 PAK1 PANK3 PAPOLG PBX3 PCDHA1 PCDHA10 PCDHA11 PCDHA12 PCDHA13 PCDHA2 PCDHA3 PCDHA4 PCDHA5 PCDHA6 PCDHA7 PCDHA8 PCDHA9 PCDHAC1 PCDHAC2 PCGF3 PCMTD1 PDCD10 PDE3A PDGFA PDIK1L PDZRN4 PEG3 PHACTR4 PHF12 PHF2 PIEZO2 PIK3R1 PITPNM2 PKDCC PKIA PLCL2 PLCXD3 PLD5 PLEKHA2 PLEKHA6 PLPPR1 PLXNC1 PNO1 PNRC2 POGZ POLR3E PPP1R15B PPP2R2A PPP2R5E PPP3R1 PPP6C PRR14L PRUNE1 PTBP2 PTBP3 PTCHD1 PTGR3 PTPMT1 PTPN3 PTS PURA QKI RAB1A RAB3GAP2 RALGAPA1 RANBP10 RANBP2 RBM24 RECK REV1 REV3L RFX3 RFX7 RGS17 RGS6 RIMS3 RIMS4 RND2 RNF4 RNF44 RNPS1 RPH3A RREB1 RSBN1L RSRC2 RUNX1T1 RUNX2 S100PBP SBK1 SCD5 SEC23IP SEC62 SEMA6D SESN3 SH3BP4 SH3PXD2B SHANK2 SHISA9 SHTN1 SKOR1 SKP1 SLAIN2 SLC16A6 SLC25A37 SLC40A1 SLC4A4 SLITRK5 SMARCA5 SNAP29 SNCB SNX29 SNX4 SOCS1 SOCS3 SOCS5 SOCS7 SOX1 SOX10 SOX11 SPATA2 SPPL3 SPRED2 SPTSSA SRCIN1 SRPK2 SRSF10 SRSF2 SRSF7 STMN1 STOX2 STX1B STYX SUGT1 SUN2 SYNCRIP SYT10 TAOK1 TASOR TBC1D19 TBC1D22B TCF12 TCF3 TCF4 TCF7L2 TERF2 TFAP2A TFG THBS1 THRB TIMP2 TIMP3 TIPARP TLE3 TLNRD1 TMCC1 TMEM132B TMSB15B TNRC6C TOX TP53BP2 TP53INP2 TPM3 TRABD2B TRAM2 TRPC3 TRPM3 TRPS1 TSC22D3 TUBA1A UBE2J1 UBE2N UBN2 URI1 USP49 USP6NL VAPB VASH1 VEZF1 VGLL4 VTI1A WASF2 WDR37 WDR47 WEE1 WLS WNK3 WRN WSB2 YOD1 YTHDC1 YWHAG ZBTB37 ZC3H6 ZDHHC17 ZFAND5 ZFHX3 ZFP36L2 ZFPM2 ZFYVE16 ZMYM2 ZNF385A ZNF518B ZNF618 ZNF629 ZNF652 ZSWIM4
Column: jcav10p2520s6.xlsx-TargetScan_vs_Malacards-CDKN1B
Caption: Supplementary table 5  Click here for additional data file

Genes (163): ABCB1 ABCB4 ABCC3 ADAM17 AFP AKR1B10 AKT1 ALB APC AZIN1 BAX BCL2L1 BIRC5 BSG CASP3 CASP8 CCL15 CCNA2 CCNB1 CCND1 CD34 CD81 CDH1 CDH17 CDK1 CDK2 CDK4 CDKN1A CDKN1B CDKN2A CDKN2B CDKN3 CEACAM5 CHP2 CLDN10 CPQ CREB3L3 CTAG1B CTNNB1 CYCS CYP1A1 CYP2E1 DEPDC5 DLC1 DLGAP5 DNMT1 DNMT3B EPCAM EPO EZH2 F2 FAH FAS FASLG FGF2 FGL1 FOXM1 FZD7 G6PC1 GGT1 GLOD4 GLUL GNMT GPC3 GPT GPX3 GSTP1 HDGF HEPACAM HEPN1 HFE HGF HIF1A HK2 HNF1A HNF4A HPSE HSPA5 HTATIP2 IFNA1 IFNA2 IGF2 IGF2BP2 IGF2R JUN KDR KLF6 KRT18 KRT19 KRT7 KRT8 LAPTM4B LARP1 LIN28B MAGEA1 MAGEA3 MAGEC2 MAPK1 MAPK8 MAT1A MCL1 MDM2 MET MGAT5 MME MMP2 MMP9 MSH2 MTOR MTUS1 MYC NME1 PARP1 PDGFRL PEG10 PHF20 PIK3CA PIM2 PINX1 PLPP5 PNLIPRP3 PRAP1 PSMD10 PTEN PTGS2 PTK2 PTPRH RAF1 RARB RASSF1 RBM39 RBP5 SARNP SERPINA1 SERPINB3 SKP2 SMAD3 SMAD4 SOCS1 SPARC SPP1 SQSTM1 STARD13 STAT3 SULF1 TCP10L TERT TFDP3 TGFB1 TGFBR2 TNFRSF10B TNFSF10 TP53 TPX2 UBD URGCP URI1 VEGFA VPS37A XIAP YY1AP1 ZC4H2 ZDHHC2
Column: jcav10p2520s6.xlsx-TargetScan_vs_Malacards-AXIN1
Caption: Supplementary table 5  Click here for additional data file

Genes (236): ADAM11 ADAM22 AGFG1 AGO2 AGO4 AGPS AIDA AJAP1 AKAP13 AKAP5 ALG6 AMIGO1 AMMECR1 ANAPC16 ANGPTL2 ANKIB1 ANKRD52 AP3M1 APPBP2 ARF4 ARHGAP28 ARHGAP42 ARHGEF7 ARID1A ARK2N ARNT ASPH ATAD2B ATG7 ATOSA ATP11B ATP1B1 ATXN1 AXIN2 AZI2 BBC3 BCL11B BCL2L11 BEAN1 BEND4 BMF BMI1 BRWD1 BRWD3 C11orf87 C3orf70 C6orf120 CACNB4 CAMKK1 CAND1 CAPRIN2 CASP10 CASZ1 CBFB CCDC171 CCN1 CD4 CDH2 CDKN1C CHSY1 CREBZF CRKL CTCF CTDSPL2 CTTN DBNL DCAF7 DCUN1D1 DDIT4 DICER1 DKK2 DPP8 DYRK1A ECPAS EIF1 EIF5A2 ELAVL2 ELK4 ERBB3 ERBB4 ESR1 ETS1 ETS2 ETV3 FAM199X FBXO28 FMR1 FNDC3A FNDC3B FNIP2 FOS FOXN2 FOXP1 FRAT2 FRK FRS2 GNAI2 GNAI3 GRB10 GTF2B GTF2E1 HECTD2 HEG1 HIPK1 HIPK3 HMBOX1 HNRNPA0 HOOK3 INSIG1 ITGB8 KIF16B KIT KLHL24 KMT2C KPNA1 KPNA2 LHFPL2 LIFR LMBR1 LYSMD1 MAP3K2 MAPK10 MARK1 MBD2 MEGF9 MEX3A MIA3 MIDN MIER3 MLLT6 MOSMO MXD1 MYBL1 MYLIP MYO10 NDFIP1 NFATC3 NFYB NGRN NLK NUFIP2 OIP5 OSTM1 PACS2 PAIP2 PAK1 PANK3 PCDHA1 PCDHA10 PCDHA11 PCDHA12 PCDHA13 PCDHA2 PCDHA3 PCDHA4 PCDHA5 PCDHA6 PCDHA7 PCDHA8 PCDHAC1 PCDHAC2 PDGFA PDIK1L PHACTR4 PHF12 PIK3R1 PKIA PLXNC1 PNRC2 POGZ PPP1R15B PPP2R2A PPP6C PRR14L PTBP3 QKI RAB1A RANBP10 RANBP2 RECK REV3L RFX7 RNF4 RNF44 RNPS1 RREB1 RUNX2 SEMA6D SESN3 SLC16A6 SLC40A1 SMARCA5 SNX4 SOCS1 SOCS3 SOX11 SPTSSA SRSF2 STMN1 STOX2 SUN2 TAOK1 TCF12 TCF3 TCF4 TFAP2A TFG THBS1 TIMP2 TIMP3 TIPARP TLE3 TMCC1 TMEM132B TP53BP2 TRPC3 TRPS1 TSC22D3 UBE2J1 UBE2N UBN2 VAPB VEZF1 VGLL4 WASF2 WEE1 WSB2 YOD1 YWHAG ZBTB37 ZFAND5 ZFHX3 ZFP36L2 ZFYVE16 ZNF629 ZNF652
Column: jcav10p2520s6.xlsx-TargetScan_vs_Malacards-CDKN1B_2
Caption: Supplementary table 5  Click here for additional data file

Genes (255): AAK1 BAZ2B BICDL1 BMERB1 CBL CCDC88A CCT4 CD2AP CD47 CDC5L CDH4 CDK8 CDON CHD7 CHD8 CLVS2 CMTM4 CNOT2 CNOT6 COL4A4 COMMD3-BMI1 CPEB3 CPNE8 CREB1 CTIF CUX2 CXCR5 CYP7B1 DCAF12 DCUN1D4 DCX DGKH DLG2 DMRT3 DNAJC14 DNAL1 DYNC1LI2 E2F2 EGFR EIF3J EIF4E3 ELP4 EML6 EMX2 FAM110B FAM120A FAM167A FAT2 FBN2 FGF14 FIGN FKBP9 FOXP2 FRRS1L FRY GAB1 GALNT18 GATA4 GBX2 GGA2 GNAL GPBP1 GPM6A GPR12 GPR22 GPR68 GRM1 H3-3A HCN4 HNRNPA3 HNRNPH3 HOXA7 IGF1 IGF2BP2 IGSF3 IKZF4 IL1RAPL1 INSYN2B IPO7 IRF2 IRX5 ITGB3 KANSL1 KBTBD8 KCNK2 KCNQ3 KDR KDSR KHDRBS2 KLF7 KLHL18 KMT2A KSR1 LGALSL LHX8 LLPH LRFN2 LRRC14 LRRC34 LUC7L3 MARCKS MARF1 MBD5 MCTS1 MDM4 MED1 MEIS1 MFN1 MITF MON2 MPRIP MSL1 MSL2 MTERF1 MTMR2 MYEF2 MYT1L NAA25 NANOS1 NAP1L1 NAP1L2 NAP1L5 NBEAL1 NDST3 NECTIN1 NFAT5 NFATC2 NIPAL4 NIPBL NOP9 NOVA1 NRG1 NRK NSMCE4A NSUN4 NTF3 NXPH1 OSBPL3 OXA1L PAIP1 PAPOLG PBX3 PCDHA9 PCGF3 PCMTD1 PDCD10 PDE3A PDZRN4 PEG3 PHF2 PIEZO2 PITPNM2 PKDCC PLCL2 PLCXD3 PLD5 PLEKHA2 PLEKHA6 PLPPR1 PNO1 POLR3E PPP2R5E PPP3R1 PRUNE1 PTBP2 PTCHD1 PTGR3 PTPMT1 PTPN3 PTS PURA RAB3GAP2 RALGAPA1 RBM24 REV1 RFX3 RGS17 RGS6 RIMS3 RIMS4 RND2 RPH3A RSBN1L RSRC2 RUNX1T1 S100PBP SBK1 SCD5 SEC23IP SEC62 SH3BP4 SH3PXD2B SHANK2 SHISA9 SHTN1 SKOR1 SKP1 SLAIN2 SLC25A37 SLC4A4 SLITRK5 SNAP29 SNCB SNX29 SOCS5 SOCS7 SOX1 SOX10 SPATA2 SPPL3 SPRED2 SRCIN1 SRPK2 SRSF10 SRSF7 STX1B STYX SUGT1 SYNCRIP SYT10 TASOR TBC1D19 TBC1D22B TCF7L2 TERF2 THRB TLNRD1 TMSB15B TNRC6C TOX TP53INP2 TPM3 TRABD2B TRAM2 TRPM3 TUBA1A URI1 USP49 USP6NL VASH1 VTI1A WDR37 WDR47 WLS WNK3 WRN YTHDC1 ZC3H6 ZDHHC17 ZFPM2 ZMYM2 ZNF385A ZNF518B ZNF618 ZSWIM4
Column: jcav10p2520s6.xlsx-TargetScan_vs_Malacards-GABRA1
Caption: Supplementary table 5  Click here for additional data file

Paper: PMC6584338 (part 3 of 3)
